Paper: PMC3176240
Gene lists read by software from the paper's tables and supplementary files (Rummagene). Names were converted to human gene symbols, whatever the organism studied; row order is not kept.

Column: 1471-2407-11-339.nxml--Gene
Caption: proteins. One relevant previously identified SNP was studied in each of the following genes: ADH**1**  SNPs genotyped in EPICOLON from the previously identified category and the mucin gene family to evaluate their implication in CRC genetic susceptibilityMTHFRIRS1PPARGIL8ADH1CAPCIL6CCDN1VDRARL11OVGP1GALNT14GALNTL2MUC13MUC7GALNT10MUC21MUC12MUC17MUC15MUC19GALNT4GALNT1MUC16
Genes (23): ADH1C, APC, ARL11, CXCL8, GALNT1, GALNT10, GALNT14, GALNT15, GALNT4, IL6, IRS1, MTHFR, MUC12, MUC13, MUC15, MUC16, MUC17, MUC19, MUC21, MUC7, OVGP1, PPARG, VDR
